Paper: PMC12076498
Source: Rummagene, which extracts columns of genes from supplementary tables. Genes are given as human symbols even where the study used another organism, and not in the table's order.

Column: bm4c01735.nxml-Table_1-Fibrillar_collagen_gene
Genes (9): COL1A2 COL27A1 COL11A1 COL5A2 COL3A1 COL2A1 COL24A1 COL5A1 COL1A1
